Gene lists read by software from the paper's tables and supplementary files (Rummagene). Names were converted to human gene symbols, whatever the organism studied; row order is not kept.

Genes (142): ABL1, AR, ARAF, ATM, ATR, ATRIP, AURKA, BIRC2, BIRC3, BRAF, BRCA1, CASP9, CCAR2, CCND3, CD68, CDK4, CDK6, CDKN2A, CDKN2C, CDS1, CHEK1, CHEK2, CILK1, CREB1, DAB2IP, DBF4, DIABLO, DLG3, DNMT3A, E2F1, ELF4, ELK3, ERG, ETS1, ETS2, ETV6, FANCA, FANCD2, FBXL2, FCER2, FGF1, FGF2, FGFR3, FLI1, GLI1, GLO1, GOLGA7, GSK3A, GSK3B, H3C1, HOXA1, HOXA10, HOXA11, HOXA13, HOXA5, HOXA7, HOXA9, HOXC11, HOXC13, HOXC4, HOXC6, HOXC8, HOXD12, IL4, IRF4, IRF5, KDM6A, KDM6B, KIFC1, KLF1, KMT2A, MAF, MAFB, MAP3K14, MCC, MCM2, MCM4, MCM6, MDM2, MEN1, MMP13, MUTYH, MVD, MYB, MYOD1, NBEA, NBN, NEK1, NFKB1, NOTCH1, NRAS, NSD2, PACS2, PARP1, PELI1, PI4K2A, PIK3CA, PIK3CB, PIK3CG, POLH, PPP1CA, PRKDC, PRRX1, PTEN, PTPN11, RAD17, RAF1, RAPGEF5, RAPGEF6, RASGEF1A, RASGEF1B, RASGEF1C, RBBP8, RIPK1, RIPK2, RIPK3, RIPK4, ROCK2, RPA2, SIAH1, SMARCAL1, SOS1, SPI1, STAT1, STAT3, TET2, TOPBP1, TP53, TRAF2, USP20, USP28, WDHD1, WHR1, WRN, XAF1, XPA, XPC, XRCC3, ZBTB16, ZDHHC13, ZDHHC9, ZNF804A
Column: table_s4_bribio_bbae635.xlsx-MM-CancerGeneNet

Genes (64): ABCF1, ACTG1, ALOX12, ARID2, BCL7A, BHLHE41, BRAF, BTG1, CCND1, CDKN1B, CYLD, DIS3, DTX1, DUSP2, EGR1, EP300, FGFR3, FUBP1, H1-3, H1-4, H1-5, H2BC12, HLA-A, IGLL5, IRF1, IRF4, KDM6A, KLHL6, KMT2B, KRAS, LCE1D, LRP1B, LTB, MAGED1, MAX, NFKB2, NFKBIA, NRAS, PABPC1, PIM1, PNRC1, PRDM1, PRKD2, PTPN11, RASA2, RB1, RFTN1, RPL10, RPL5, RPRD1B, RPS3A, SAMHD1, SETD2, SP140, TCL1A, TENT5C, TET2, TGDS, TP53, TRAF2, TRAF3, XBP1, ZFP36L1, ZNF292
Column: table_s4_bribio_bbae635.xlsx-MM-NCG7_1

Genes (345): ABCE1, ACTB, ACTC1, AIFM1, AKT1, AP2M1, APC, APEX1, APP, AR, ATM, ATP5F1A, ATP5F1B, ATP5F1C, ATXN3, AURKA, AURKB, BAG3, BAG6, BARD1, BICD1, BRCA1, BTRC, CAD, CALM1, CAND1, CANX, CBL, CBX3, CCND1, CCT2, CCT3, CCT4, CCT5, CCT6A, CCT7, CCT8, CDC34, CDC37, CDC5L, CDH1, CDK1, CDK2, CDK4, CDK9, CDKN2A, CEP250, CFTR, CGAS, CHD3, CHD4, CLTC, COPS5, CREBBP, CRK, CSK, CSNK2A1, CSNK2B, CTBP1, CTDP1, CTNNB1, CUL1, CUL3, CUL4A, CUL4B, CUL5, CUL7, CYLD, DBN1, DCPS, DDB1, DDX17, DDX5, DHX15, DHX9, DISC1, DLST, DNAJA1, DYRK1A, EEF1A1, EEF2, EFTUD2, EGFR, EGLN3, EIF4A3, ELAVL1, EMD, ENO1, EP300, ERBB2, ESR1, ESR2, EWSR1, EZH2, EZR, FAF1, FAF2, FBL, FBXO25, FBXO7, FBXW7, FLNA, FN1, FOXA1, FTSJ3, FUS, GAPDH, GOLGA2, GRWD1, GSK3B, H2AC4, H2AX, H2BC3, H3-4, H3C1, HDAC1, HDAC2, HDAC4, HDAC5, HDAC6, HDGF, HECW2, HERC2, HEXIM1, HGS, HIF1A, HNRNPA1, HNRNPD, HNRNPK, HNRNPL, HNRNPM, HNRNPU, HRAS, HSD17B10, HSP90AA1, HSP90AB1, HSP90B1, HSPA1A, HSPA4, HSPA5, HSPA8, HSPA9, HSPD1, HUWE1, IFI16, IGF1R, ILF2, ILF3, IQGAP1, ITGA4, JUN, JUP, KAT2B, KDM1A, KHDRBS1, KPNA2, KRAS, LAMP1, LARP7, LATS2, LGR4, LIMA1, LMNA, LNX1, MACROH2A1, MAPK1, MAPK14, MAPK3, MAPK6, MAPK8, MCM2, MCM3, MCM5, MCM7, MDC1, MDM2, MECOM, MED23, METTL14, METTL3, MMS19, MOV10, MTDH, MTOR, MYC, MYH9, MYO1C, MYO6, NCOR1, NEDD4, NF2, NIN, NINL, NOP2, NOP56, NOTCH1, NR2C2, NR3C1, NRAS, NTRK1, NUCLEOLIN, NXF1, OBSL1, OFD1, P2RY6, PABPC1, PAN2, PARP1, PCM1, PCNA, PDHA1, PHB2, PIH1D1, PIK3R1, PLK1, PML, POLR2A, POU5F1, PPARG, PPP1CA, PPP1CB, PPP1CC, PPP2CA, PPP2R1A, PPT1, PRKDC, PRKN, PRMT5, PRPF19, PRPF8, PSMA3, PSMC3, PSMC5, PSMD14, PTEN, PTPN11, PYHIN1, RAB7A, RACK1, RAD21, RAF1, RB1, RBBP4, RC3H1, RC3H2, RECQL4, RELA, RIOK1, RIPK4, RNF123, RNF2, RNF31, RNF4, RPL10, RPL14, RPL18, RPL3, RPL4, RPL5, RPL7, RPN1, RPS2, RPS3, RPS6, RPTOR, RUNX1, RUVBL1, RUVBL2, SDHA, SEC16A, SFN, SHC1, SHMT2, SIRT1, SIRT7, SLC15A3, SMAD2, SMAD3, SMARCA4, SMURF1, SNAI1, SNRNP200, SNRPD1, SNW1, SOD1, SOX2, SP1, SPTAN1, SQSTM1, SRC, SRPK2, SRRM1, SRRM2, SSX2IP, STAT3, STAU1, SYNCRIP, TCP1, TERF2, TGFBR2, TGOLN2, TMPO, TNF, TNIP2, TOP1, TP53, TP53BP1, TRAF6, TRIM14, TRIM28, TUBA1A, TUBA1C, TUBB, TUBG1, U2AF2, UBC, UBE2I, UBE2M, UBE3A, UBQLN2, UBR5, UNC93B1, UNK, UQCRC2, USP7, USP9X, VCAM1, VCP, VDAC1, VDAC2, VHL, VIRMA, WDR5, WDR76, WWOX, XPO1, XRCC6, YAP1, YWHAB, YWHAE, YWHAG, YWHAH, YWHAQ, YWHAZ, ZNF746
Column: table_s4_bribio_bbae635.xlsx-BC-CANCERHUBS_outlier

Genes (56): ABCA3, ABCG2, ACSS2, APOBEC3B, ATM, BAP1, BARD1, BAX, BRCA1, CDH1, CDK1, CDKN1B, CECR2, CHEK1, CHEK2, CRBN, CSNK1G2, CUL3, DPP3, FEN1, GPI, H2AX, HIPK2, HOXA9, IGF1R, INSR, IRS4, KDM1A, KEAP1, MAPK12, MAPK14, MDM2, MDM4, NANOG, NFE2L2, PGAM5, POLQ, POU5F1, PPM1D, PRKACA, PTEN, RBM38, RBX1, RPS6KA3, RUNX2, SALL1, SALL4, SOX2, SSH1, STAT3, STUB1, TFEB, TP53, TP53BP1, UNG, ZEB1
Column: table_s4_bribio_bbae635.xlsx-BC-CancerGeneNet

Genes (273): ACTG1, ACTL6B, ACVR1B, ADAMTS6, AFDN, AFF2, AGTR2, AK8, AKT1, AKT2, AKT3, ALDOA, ALK, ANLN, APC, AQP12A, ARHGAP35, ARID1A, ARID1B, ARID2, ASXL1, ATAD2, ATM, ATR, ATRX, AURKA, AXIN1, AZI2, BAP1, BCOR, BRAF, BRCA1, BRCA2, BRIP1, BUB1B, CACNA1E, CALB2, CASP8, CASZ1, CBFB, CBL, CBLB, CCND1, CCND3, CCNE1, CCNI, CDH1, CDK6, CDKN1B, CDKN2A, CDKN2B, CHD8, CHEK2, CIAO2A, CIC, CIITA, CILP2, CITED2, CLEC19A, CNOT3, CREBBP, CTCF, CTNNA1, CTNNB1, CTSS, CUX1, CYP2A7, DAXX, DCAF4L2, DCTD, DDR2, DICER1, DIS3, DNMT3A, DNMT3B, ECT2L, EGFR, ELMO3, EML5, ENC1, EP300, EPHA6, EPHA7, EPHB1, EPPK1, ERBB2, ERBB3, ERBB4, ERCC4, ERG, ESR1, ETV6, EXOC2, EXT2, FAS, FBXO32, FBXW7, FGFR1, FGFR2, FH, FLG, FNBP1L, FOXA1, FOXO3, FOXP1, FRMPD2, GAL3ST1, GATA2, GATA3, GLI3, GNAS, GPR32, GPRIN2, GPS2, GRHL2, GRIA2, GRIN1, GRIN2A, H3C2, HECW2, HLA-DRB1, HRAS, HRNR, IGF1R, IL22, IRAK4, IRF2BP2, IRS4, ITCH, KCNN3, KDM6A, KIT, KLF6, KMT2A, KMT2C, KMT2D, KRAS, LEPROTL1, LGALS1, LONRF3, LRIG2, LRRC66, MAMLD1, MAP2K4, MAP3K1, MAP3K13, MCL1, MDM2, MED12, MED23, MEN1, MET, MITF, MLH1, MMAB, MSH2, MST1, MTHFD2, MYB, MYC, MYO1H, NADK, NBL1, NCOA2, NCOA3, NCOR1, NDST4, NEK2, NES, NF1, NF2, NOL9, NOTCH1, NOTCH2, NOTCH3, NRAS, NTRK1, NTRK3, ODC1, OR2D2, OR6A2, OSR2, PALB2, PARP4, PAX2, PBRM1, PCNX4, PDGFRA, PHF6, PIGY, PIK3AP1, PIK3C3, PIK3CA, PIK3CB, PIK3CD, PIK3R1, PLA2G4D, PLEKHS1, PMS2, POC5, POLD1, POLR1G, PPM1L, PRDM1, PREX2, PRICKLE2, PRKAR1A, PRKD1, PTEN, PTGFR, PTPN11, PTPN22, PTPRD, RAB42, RB1, RBMX, RET, RHBG, RHOA, RIMBP2, RIPOR2, RNF213, RO60, RPGR, RPTOR, RSBN1, RUNX1, SEMA6D, SEPTIN9, SETD2, SF3B1, SHQ1, SLC13A1, SMAD3, SMAD4, SMARCA4, SMARCD1, SMURF2, SPEN, SPOP, STAB1, STAG2, STK11, SYNE1, TBC1D12, TBK1, TBL1XR1, TBX3, TCP11, TET2, TEX44, TGFBR2, TNFAIP3, TP53, TP63, TRAF5, TSC1, TTC21B, USH2A, USP9X, VMA12, WDR74, WT1, XBP1, ZCCHC24, ZFP36L1, ZMYM3, ZNF143, ZNF217, ZNF28, ZNF33A, ZNF362, ZNF462
Column: table_s4_bribio_bbae635.xlsx-BC-NCG7_1

Genes (346): ABCE1, ABL1, ACTB, ACTC1, ACTG1, ADRB2, AHSA1, AKT1, AP2M1, APEX1, AR, ARNT, ARRB1, ARRB2, ATF2, ATP2A2, ATP5F1A, ATP5F1B, ATP5F1C, ATXN3, AURKA, AURKAIP1, AURKB, BAG3, BARD1, BICD2, BRCA1, BTRC, CAD, CALM1, CAND1, CBL, CCDC8, CCT2, CCT3, CCT4, CCT5, CCT7, CCT8, CDC37, CDC5L, CDC73, CDH1, CDK2, CDKN1A, CDKN2A, CEP250, CFTR, CHD3, CHD4, CLTC, COPS5, COPS6, CREBBP, CRK, CSK, CSNK2A2, CTCF, CTNNB1, CUL1, CUL2, CUL3, CUL4A, CUL4B, CUL5, CUL7, DBN1, DCPS, DCTN1, DDB1, DDX1, DDX17, DDX24, DDX3X, DDX5, DHX15, DHX9, DISC1, DKC1, DLD, DLST, DNAJA1, DNM1L, DPF2, DYNC1H1, DYRK1A, EEF1A1, EEF1D, EEF1G, EEF2, EFTUD2, EGFR, EIF4B, EMD, ENO1, EP300, ERBB2, ESR1, ESR2, EWSR1, EZH2, FAF1, FAF2, FBXO7, FBXW11, FBXW7, FLNA, FN1, FOXA1, FUS, GBF1, GOLGA2, GRWD1, GSK3B, H3C6, HADHB, HDAC1, HDAC2, HDAC4, HDAC5, HDAC6, HERC2, HEXIM1, HGS, HIF1A, HNRNPA1, HNRNPF, HNRNPH1, HNRNPL, HNRNPR, HNRNPU, HRAS, HSP90AA1, HSP90AB1, HSP90B1, HSPA4, HSPA5, HSPA8, HSPA9, HSPD1, HUWE1, IFI16, ILF3, ILK, IMMT, IQGAP1, ISG15, ITGA4, JUN, JUP, KDM1A, KPNA2, KPNB1, KRAS, LAMP1, LATS2, LDHA, LGR4, LIMA1, LMNA, LRPPRC, LRRK2, MAPK1, MAPK6, MAPT, MATR3, MCM2, MCM5, MCM7, MDC1, MECOM, MEPCE, METTL14, MOV10, MRE11, MTOR, MYH9, MYO6, NAP1L1, NCOR1, NDUFS3, NEDD4, NF2, NFATC2, NIN, NONO, NOP2, NOTCH1, NR2C2, NTRK1, NUCLEOLIN, NXF1, OBSL1, P2RY6, P4HB, PABPC1, PABPC4, PAN2, PARP1, PAXIP1, PCNA, PIH1D1, PIK3R1, PLK1, PML, POLR2A, PPARG, PPIE, PPP1CA, PPP2CA, PPP2R1A, PRDX1, PRKCZ, PRKDC, PRKN, PRMT5, PRPF19, PRPF40A, PRPF8, PSMC1, PSMD1, PSMD2, PSMD3, PTBP1, PTEN, PYHIN1, RACK1, RAD18, RAD21, RAF1, RB1, RBM14, RBM39, RC3H1, RC3H2, RELA, REST, RIPK4, RNF123, RNF31, RNPS1, RPA1, RPL10A, RPL11, RPL18, RPL19, RPL5, RPL6, RPL7, RPL7A, RPLP0, RPS3A, RPS5, RPS6KB2, RPS8, RPS9, RPSA, RPTOR, RUNX1, RUVBL1, RUVBL2, SDHA, SEC16A, SF3A1, SF3B1, SF3B3, SHC1, SHMT2, SIN3A, SIRT1, SLC25A3, SLC25A5, SMAD2, SMAD3, SMARCA4, SMARCB1, SMARCC2, SMC1A, SMURF1, SNAI1, SNCA, SNRNP200, SNRNP70, SNW1, SOD1, SOX2, SP1, SPTAN1, SQSTM1, SRC, SRPK2, SRRM1, SRRM2, STAT3, STAU1, SUPT16H, SYNCRIP, TARDBP, TCP1, TERF2, TGOLN2, THRAP3, TMPO, TNIP2, TOP1, TP53, TP53BP1, TRAF6, TRIM25, TRIM27, TRIM28, TUBA1A, TUBA4A, TUBB, TUBG1, U2AF2, UBC, UBE2I, UBE2M, UBE3A, UBQLN2, UNC93B1, UNK, UPF1, USP14, USP15, USP7, USP9X, VCAM1, VCP, VHL, VIM, VIRMA, WDR5, WDR76, WDR77, WWOX, XPO1, XRCC6, YAP1, YBX1, YWHAB, YWHAG, YWHAZ, ZNF598, ZNF746
Column: table_s4_bribio_bbae635.xlsx-PrC-CANCERHUBS_outlier

Genes (35): ABCA3, ABCG2, BMI1, BRMS1, CD209, CD274, CDH1, CECR2, CRBN, CUL3, DAXX, DEK, EGLN2, ETV4, GLI2, GLI3, GLYR1, GMNN, HDAC6, HOXA9, INF2, MACROH2A1, NANOG, NCOA3, PDX1, POU5F1, PTEN, SALL1, SALL4, SOX2, SPOP, STAT3, TRIM24, VIM, ZEB1
Column: table_s4_bribio_bbae635.xlsx-PrC-CancerGeneNet

Genes (56): AKAP9, AKT1, APC, AR, ARID1A, ATM, BRAF, BRCA1, BRCA2, CCND1, CDK12, CDKN1B, CDKN2A, CDKN2B, CHD1, CTNNB1, EPHA7, ERF, ERG, FOXA1, GNAS, HRAS, IDH1, KDM6A, KMT2A, KMT2C, KMT2D, MED12, MLH1, MSH2, MYC, NCOR1, NCOR2, NIPA2, NKX3-1, PIK3CA, PIK3CB, PIK3R1, PTEN, RAF1, RB1, RNF43, RSPO2, SCN11A, SPOP, SYNE3, TFDP1, THSD7B, TMPRSS2, TP53, VPS13B, ZBTB16, ZFHX3, ZMYM3, ZNF595, ZNRF3
Column: table_s4_bribio_bbae635.xlsx-PrC-NCG7_1

Genes (312): ABCE1, ADRB2, AHSA1, AIFM1, AKT1, AMBRA1, APP, AR, ARNT, ARRB2, ATF2, ATG16L1, ATP1A1, ATP2A2, ATP5F1A, ATP5F1B, ATXN3, AURKA, AURKB, BAG3, BAG6, BARD1, BMI1, BRCA1, BTRC, CAD, CAND1, CAPZA2, CBL, CCDC8, CCT3, CCT5, CCT6A, CCT7, CDC37, CDC5L, CDC73, CDH1, CDKN2A, CEP250, CFTR, CHD3, CHD4, CLTC, COPE, CREBBP, CRY2, CTBP1, CTNNB1, CUL1, CUL2, CUL4B, CUL5, CUL7, CYLD, DBN1, DCTN1, DDB1, DDX1, DDX17, DDX21, DDX39B, DDX5, DHX15, DHX9, DISC1, DKC1, DNM1L, DYNC1H1, DYRK1A, EBNA1BP2, EED, EEF1D, EEF2, EFTUD2, EGFR, EIF4B, ELAVL1, EP300, EPRS1, ERBB2, ESR1, EZH2, EZR, FAF1, FASN, FBXO6, FBXO7, FBXW11, FBXW7, FN1, FTSJ3, FUS, G3BP1, GBF1, GOLGA2, GRK5, GRWD1, GSK3B, HADHA, HDAC1, HDAC2, HDAC4, HDAC5, HDAC6, HDGF, HERC2, HEXIM1, HGS, HIF1A, HNRNPA2B1, HNRNPF, HNRNPL, HNRNPM, HNRNPU, HSD17B10, HSP90AA1, HSP90AB1, HSP90B1, HSPA4, HSPA9, HUWE1, IARS1, ICAM1, IFI16, IGSF8, ILF3, IMMT, IQCB1, IQGAP1, ISG15, ITGA4, JUP, KDM1A, KRAS, KRT17, LARP1, LARP7, LARS1, LATS2, LDHA, LDHB, LIMA1, LMNA, LRPPRC, LRRK2, LUC7L2, MACROH2A1, MAPK6, MAPT, MATR3, MCM2, MCM3, MCM5, MCM7, MDC1, MDM2, MECOM, MEPCE, METTL14, MOV10, MYH9, MYO6, NAP1L1, NCOR1, NEDD4, NF2, NIN, NOP2, NOP56, NOS2, NOTCH1, NR2C2, NR3C1, NRAS, NTRK1, NUCLEOLIN, NXF1, OBSL1, OFD1, P4HB, PABPC1, PABPC4, PAN2, PARK7, PARP1, PAXIP1, PCBP1, PDHA1, PHGDH, PIH1D1, PIK3R1, PLK1, PML, POLR2A, POU5F1, PPP2R1A, PPP6C, PRKDC, PRKN, PRMT1, PRPF19, PRPF40A, PRPF8, PSMC2, PSMC5, PSMD1, PSMD11, PSMD3, PTBP1, PTEN, PYHIN1, RAD18, RAD21, RAF1, RB1, RBBP4, RBM14, RBM39, RC3H1, RC3H2, RECQL4, RELA, REST, RIOK1, RIPK4, RNF123, RNF31, RPA1, RPL22, RPN1, RPS6KB2, RPSA, RPTOR, RUNX1, RUVBL1, SDHA, SEC16A, SF3A1, SF3B1, SF3B2, SF3B3, SFPQ, SFXN1, SHMT2, SIN3A, SIRT1, SLC25A3, SLC25A5, SMAD2, SMAD3, SMARCA4, SMARCB1, SMARCC2, SMC3, SMURF1, SNRNP200, SNW1, SP1, SPTAN1, SPTBN1, SQSTM1, SRC, SRPK2, SRRM1, SRRM2, SRSF7, STAT3, STAU1, SUZ12, SYNCRIP, TCP1, TES, TGFB1, TGOLN2, THRAP3, TKT, TMPO, TNIP2, TOMM22, TOP1, TP53, TP53BP1, TRAF2, TRIM14, TRIM27, TRIM28, TRIP4, U2AF2, UBC, UBE3A, UBR5, UNK, UPF1, USP14, USP15, USP7, USP9X, VCAM1, VCP, VIM, VIRMA, VRK1, WDR76, WDR77, WWOX, XPO1, XRCC5, XRCC6, ZC3HAV1, ZNF598, ZNF746
Column: table_s4_bribio_bbae635.xlsx-CRC-CANCERHUBS_Outlier

Genes (388): AATF, ABCA3, ABCG2, ABL1, ACLY, ACP1, ACVR1B, ACVR2B, AFAP1, AIFM1, AKT1, AMOTL2, ANXA1, ANXA2, AP2B1, APC, AR, ARAF, AREG, ARHGAP35, ARHGAP5, ARHGDIA, ARHGDIB, ARHGEF2, ARHGEF4, ARRB1, ATG9A, AXIN1, AXIN2, B2M, BAIAP2L1, BAX, BBC3, BCAR1, BCKDK, BCL2, BCL2L1, BCL2L11, BCL2L2, BCL3, BDKRB2, BID, BMP2, BMX, BTK, BTRC, CACNA1C, CAMK2A, CAPN2, CASP8, CASP9, CAV1, CAV2, CBLC, CDC25A, CDC42, CDCP1, CDH1, CDH2, CDH5, CDK2, CDK4, CDK5, CDK8, CDK9, CDKN1B, CDKN2B, CEACAM1, CEBPA, CEBPB, CECR2, CELF2, CFL1, CHKA, CHN2, CHRNA7, CLTC, CNKSR1, CORO7, CRBN, CREB1, CSK, CSMD1, CSNK1G2, CTDSP1, CTDSP2, CTDSPL, CTNNB1, CTNND1, CTTN, CYCS, CYP19A1, DAB1, DAG1, DAPK1, DAPP1, DCC, DDR2, DGKA, DIABLO, DLG4, DNM1, DNM2, DOK4, EGFR, EID2, EMD, ENDOG, ENG, ENO1, EP300, EPHA2, EPHA3, EPHB2, ESR1, ETS1, EZR, FBN1, FBXO5, FBXW11, FCRL3, FERMT2, FGR, FHIT, FHOD1, FLOT1, FLT4, FOXA1, FOXH1, FOXP3, FXN, FYN, FZD2, FZD4, FZD5, FZD6, FZD8, G6PD, GAB1, GAK, GFI1, GGCX, GIT1, GJA1, GLO1, GLRB, GNAI1, GNAS, GNB1, GNG2, GRB10, GRB2, GREB1, GRIK2, GRIN2A, GRIN2B, GRK2, GSK3B, GSN, GTF2I, HCN2, HCN4, HDAC3, HGS, HK1, HLA-A, HNF4A, HNRNPH1, HNRNPK, HOXA9, HRAS, HSP90AB1, HTRA2, IGF1R, IKBKB, IKBKG, ING1, INPPL1, IQGAP1, ITCH, ITGAL, ITGB2, ITGB3, JUN, JUP, KAT2A, KAT2B, KCNA3, KCNB1, KCND3, KCNJ1, KHSRP, KIT, KLF16, KPNB1, KRAS, KRT19, LASP1, LATS1, LATS2, LEF1, LPIN1, LRP1, LRP6, MAPK1, MAPK10, MAPK11, MAPK14, MAPK3, MAPK7, MAPK8, MAPK9, MCL1, MECOM, MEF2A, MMP14, MMP3, MPZL1, MTMR4, MUC1, MYC, MYCT1, MYLK, MYOD1, NANOG, NDUFV2, NECTIN2, NEDD4, NEDD4L, NELFCD, NFKBIA, NKX2-1, NOS2, NOS3, NOTCH1, NOXA1, NPTX1, NR4A3, NUP214, PAK2, PANX1, PAX6, PAX8, PBK, PDCD6IP, PDGFRA, PDGFRB, PDHA1, PDPK1, PIAS3, PIAS4, PIK3CG, PIP5K1C, PKP3, PLCG1, PLEKHG2, PLK1, PLSCR1, PML, POLE, POU5F1, PPM1A, PPM1D, PPP2CA, PPP2R2C, PRKAA2, PRKACA, PRKCA, PRKCD, PRKCI, PRKCZ, PRKD1, PRMT5, PROM1, PTBP2, PTEN, PTK2, PTK2B, PTPN1, PTPN11, PTPN12, PTPN13, PTPN2, PTPN21, PTPN5, PTPN6, PTPRA, PTPRB, PTPRE, PTPRG, PTPRJ, PTPRK, PTPRO, PTPRT, PTTG1IP, PXN, PYCARD, RAC1, RACK1, RAF1, RANBP3, RAPGEF1, RASA1, RELA, RERE, RGS16, RHOA, RHOU, RNF111, RNF146, ROBO2, ROR1, RPS6KA3, RPS6KB2, RRAS, RSPO1, RUNX2, SALL1, SALL4, SCARB1, SDHA, SH3GL1, SH3GLB1, SH3PXD2A, SH3PXD2B, SHC1, SHC3, SIRPA, SIRT2, SKI, SKIL, SLC6A4, SLIT2, SMAD2, SMAD3, SMAD4, SMAD6, SMAD7, SMO, SMURF2, SOCS1, SOX2, SPRY2, SPTAN1, SRC, SRCIN1, STAG1, STAP2, STAT1, STAT3, STAT5A, STAT5B, TBL1XR1, TERT, TGFA, TGFBR1, TGFBR2, TIAM1, TNK2, TNKS, TNKS2, TNS3, TP53, TRIM25, TRIM33, TUBB, TXK, UCHL5, UGT2B7, UNC80, USF1, USF2, USP24, VAMP7, VAV3, VCL, VDAC1, VIL1, WASF1, WBP2, WNK4, WWOX, WWTR1, YAP1, YY1, ZEB1, ZFYVE9, ZNRF3
Column: table_s4_bribio_bbae635.xlsx-CRC-CancerGeneNet

Genes (150): ABCA13, ABCF2, ACOXL, ACVR1B, ACVR2A, ADAMTS3, ADD2, AHI1, AMER1, APC, ARID1A, ARPC1B, ASTN2, ASXL1, ATM, AXIN2, BCL9L, BRAF, BRINP3, C6orf136, CASP8, CCDC102A, CDC27, CDH1, CHD4, CHD7, CNTNAP2, COL5A1, CSMD3, CTCF, CTNNB1, DAO, DGKA, DIAPH1, DMD, DNAAF5, DRD3, DUSP16, EDNRB, EI24, ELF3, ERBB3, EVC2, FAM171B, FAT1, FAT4, FBXW7, FLYWCH1, FZD3, GDF5, GNAS, GORASP1, GPC6, GRHPR, HMCN1, HSPA1L, HTR3C, HYDIN, IL13RA1, IL7R, ING1, IRAG1, ITIH1, KCNB2, KDM6A, KIF2B, KLF5, KRAS, KTN1, LIMK1, LRP1B, LRRC7, LRTM3, MAGEC2, MAP2K1, MAP2K7, MAP7, MARK2, MGAT3, MIER3, MOV10, MSH3, MSH6, MTUS2, MUC16, MUC17, MUC4, MYBL2, MYO18B, MYO1B, NAT10, NCAPD3, NEK2, NKTR, NRAS, OBSCN, OCRL, OR10A7, OR2W3, PABPC1L, PACSIN1, PAK5, PAN3, PCBP1, PERM1, PIEZO2, PIK3CA, PRKCQ, PTEN, PTPN12, RANBP9, RB1, RBM10, RBM12, RNF43, RUFY1, SACS, SALL1, SAMM50, SERPING1, SIN3A, SMAD2, SMAD4, SOAT1, SOX9, SPMIP4, SRRT, SSH1, STK26, SYNCRIP, SYNE1, SYNGR2, TCERG1, TCF7, TCF7L2, TDRD1, TEX14, TGFBR2, TGIF1, THBS2, TMEM201, TMPRSS11A, TP53, TPTE2, TRPS1, UBR1, USP5, WDR86, ZFP36L2, ZNF208
Column: table_s4_bribio_bbae635.xlsx-CRC-NCG7_1

Genes (422): ABL1, ACTA1, ACTB, ACTBL2, ACTC1, ACTG1, ACTN1, ACTN4, AHNAK, AIFM1, AMBRA1, ANXA2, AP2M1, AR, ARAF, ARNT, ARRB1, ARRB2, ATAD3A, ATM, ATP2A2, ATR, ATXN3, AURKB, BAG2, BAG3, BAG6, BARD1, BMI1, BRAF, BRCA1, BTRC, CAD, CALR, CAND1, CANX, CAPZB, CBL, CBX5, CCT2, CCT3, CCT5, CCT6A, CCT7, CDC20, CDC37, CDC5L, CDC73, CDH1, CDK1, CDK2, CDK9, CDKN2A, CEP250, CFL1, CFTR, CHD3, CHD4, CHEK2, CHUK, COPA, CREBBP, CRY2, CSE1L, CSK, CSNK2A1, CSNK2A2, CSNK2B, CTBP1, CTCF, CTNNB1, CUL1, CUL3, CUL5, CUL7, CYLD, DAXX, DBN1, DCAF7, DCPS, DDX1, DDX17, DDX21, DDX3X, DDX5, DHX15, DHX9, DISC1, DKC1, DNAJA2, DNAJC7, DNM1L, DYNC1H1, E2F1, EEF1A1, EEF1A2, EEF1D, EEF1G, EEF2, EGFR, EIF4A3, ELAVL1, ENO1, EP300, EPRS1, ESR1, ESR2, EWSR1, EZR, FAF1, FAF2, FASN, FBXW11, FBXW7, FLNA, FN1, FTSJ3, FUS, FXR2, G3BP1, GANAB, GAPDH, GSK3B, GTF2I, H1-2, H1-4, H2AC4, H2AX, H2BC3, H3-4, HADHA, HDAC1, HDAC2, HDAC4, HDAC5, HDAC6, HDGF, HERC2, HIF1A, HNRNPA0, HNRNPA2B1, HNRNPAB, HNRNPF, HNRNPH1, HNRNPK, HNRNPL, HNRNPM, HNRNPR, HNRNPU, HNRNPUL1, HSP90AB1, HSPA1L, HSPA4, HSPA5, HSPA8, HSPA9, HSPB1, HSPH1, HUWE1, ICAM1, IFI16, IGF1R, IGF2BP1, IGSF8, IKBKB, ILF2, ILF3, IQGAP1, IRAK1, IRS4, ISG15, ITCH, ITGA4, JUN, JUP, KAT2B, KAT5, KDM1A, KHDRBS1, KPNA2, KPNB1, KRAS, KRT18, LARP7, LARS1, LATS2, LDHB, LGALS3BP, LMNA, LRPPRC, LRRK2, LUC7L2, MACROH2A1, MAGED1, MAP3K1, MAPK1, MATR3, MCM2, MCM3, MCM5, MCM7, MDC1, MDM2, MECOM, MEPCE, METTL14, METTL3, MTDH, MTF1, MTOR, MYC, MYH10, MYH9, MYO1C, NAT10, NBN, NCOR1, NCOR2, NEDD4, NF2, NFATC2, NFKB1, NIN, NINL, NKX2-1, NONO, NOP2, NOP56, NOTCH1, NR2C2, NR3C1, NTRK1, NXF1, OBSL1, P2RY6, PABPC1, PAN2, PARP1, PCBP1, PCBP2, PDHA1, PHB1, PHB2, PIK3R1, PIN1, PLEC, PLK1, PML, POLR2A, POU5F1, PPARG, PPIE, PPP1CA, PPP1CB, PPP2R1A, PRKDC, PRKN, PRMT1, PRMT5, PRPF19, PRPF3, PRPF40A, PRPF8, PSMC1, PSMC3, PSMC4, PSMC5, PSMD11, PSMD14, PSMD2, PSMD4, PTBP1, PTEN, PUF60, PYHIN1, RAD18, RAD21, RAF1, RALY, RAN, RANBP2, RB1, RBBP4, RBM10, RBM14, RBM39, RBMX, RBX1, RC3H1, RC3H2, RECQL4, REST, RIOK1, RIPK4, RNF123, RNF2, RNF31, RNPS1, RPA1, RPA3, RPL10, RPL11, RPL13, RPL22, RPL24, RPL28, RPL3, RPL30, RPL4, RPL7A, RPL8, RPLP0, RPLP2, RPN1, RPS11, RPS14, RPS16, RPS18, RPS2, RPS20, RPS24, RPS25, RPS3, RPS3A, RPS4X, RPS9, RPTOR, RUVBL2, SART1, SART3, SDHA, SEC16A, SENP3, SF1, SF3A1, SF3B1, SF3B2, SF3B3, SFPQ, SHC1, SHMT2, SIRT1, SMAD2, SMAD3, SMARCA2, SMARCA4, SMARCA5, SMARCAD1, SMARCB1, SMARCC1, SMARCC2, SMARCE1, SMC1A, SMC3, SND1, SNRNP200, SNRNP70, SNRPA1, SNRPB, SOX2, SP1, SPTAN1, SPTBN1, SQSTM1, SRC, SRRM1, SRRM2, SSRP1, STAT3, STIP1, SUPT16H, SUPT5H, SUV39H1, SUZ12, SYNCRIP, TBK1, TCP1, TERF2, TGFB1, THRAP3, TMPO, TNF, TOP2A, TP53, TP53BP1, TP63, TP73, TRAF2, TRAF6, TRAP1, TRIM14, TRIM25, TRIM28, TUBA1A, TUBG1, TUFM, UBE2L3, UBE2M, UBE3A, UBQLN2, UBR5, UPF1, USP14, USP15, USP9X, VHL, VIRMA, WDR76, WDR77, WWOX, WWP2, XPO1, XRCC6, YAP1, YBX1, YWHAE, YWHAG, YWHAH, YWHAQ, YWHAZ, ZBTB7A, ZNF746
Column: table_s4_bribio_bbae635.xlsx-PaC-CANCERHUBS_thr_1

Genes (128): ACVR1, ACVR1B, ACVR2A, ADCY1, ADORA2A, ADORA2B, ADRA1A, ADRA1B, ADRA1D, ADRB1, ADRB2, ADRB3, AIRE, ATM, ATRX, AVPR1A, AVPR1B, AVPR2, AXIN1, BDKRB1, BMP7, CCKAR, CCKBR, CDC42, CDH10, CDKN1B, CDKN2C, CRHR1, CRIPTO, CSNK2A1, CTNNB1, DAXX, DRD1, DRD5, EDNRA, EDNRB, ELF3, F2RL1, F2RL2, F2RL3, FANCD2, FAS, FFAR1, FFAR2, FFAR4, FZD7, GATA4, GCGR, GHSR, GNAS, GNRHR, GPER1, GPR119, GPR132, GPR161, GPR174, GRM1, GRM2, GRM3, GRM4, GRM5, GRM6, GRM7, GRM8, GRPR, HCK, HIPK1, HOXA9, HRH1, HRH2, HTR4, HTR6, HTR7, INHBA, KMT2A, KRT4, LPAR2, LPAR4, MAP3K5, MC1R, MC2R, MC3R, MC4R, MC5R, MCHR1, MCHR2, MDM2, MEN1, MRGPRX1, MRGPRX2, NMBR, OXGR1, OXTR, P2RY1, P2RY11, P2RY2, P2RY6, PAK1, PAK2, PIK3R1, PLCB1, PPP1CA, PPP2CA, PREX2, PTAFR, PTEN, PTGDR, PTGER1, PTGER2, PTGER4, PTGFR, PTGIR, PTH1R, RAC1, RELA, RHOA, S1PR3, SPOP, SPRR1B, SPRR2A, SRC, TACR1, TACR3, TERT, TGFBR2, TSHR, UTS2R, ZBED1
Column: table_s4_bribio_bbae635.xlsx-PaC-CancerGeneNet

Genes (189): ABCA7, ABCC5, ABLIM2, ACSM1, ACVR1B, ACVR2A, ADAMTS20, ADGRB3, ADGRD1, ADGRL1, AKAP11, AKAP13, ALMS1, ARID1A, ARID2, ASL, ATM, ATP10A, ATRX, ATXN1, AXIN1, BCLAF1, BCORL1, BICRA, BRCA2, CACNA2D1, CALD1, CARD10, CDC42BPB, CDC42BPG, CDH10, CDH13, CDKN2A, CEP83, CFAP74, CIBAR2, CLCN4, CLIP1, CNTNAP1, CNTNAP2, COL14A1, COL5A1, CTNNA2, CTNNB1, CYFIP1, DACH2, DAXX, DCSTAMP, DISP2, DLC1, DLEC1, DLG3, DNAH9, DOCK2, DPP6, ELN, EP300, EPC1, EVPL, EXOC8, EXPH5, F8, FAT2, FBLN2, FBXW7, FCSK, FLG, FMN2, FMNL3, GALNT13, GIGYF2, GLI3, GNAS, GRIA3, GRM8, GUCY1A2, HDAC2, HINFP, HIVEP1, HMCN1, IGF2R, IGSF10, IL1B, IL2RG, IRF6, ITGAE, ITPR3, JAG1, KALRN, KBTBD11, KDM6A, KLHDC4, KMT2A, KMT2C, KMT2D, KRAS, LRFN5, LRRN3, LRRTM4, MACF1, MAGEA6, MAP2K4, MARK2, MEN1, MEP1A, MINAR1, MTUS2, MYCBP2, MYH2, MYH4, MYOM3, NALCN, NBEA, NF2, NFE2L2, NIN, NRG2, OR10R2, OR4L1, OVCH1, PABPC1, PALB2, PBRM1, PCDH15, PCDH17, PCDH18, PCSK6, PDCD6, PDZRN3, PEAR1, PHF3, PIK3CA, PLXNB2, PPP1R3A, PREX2, PRKCG, PRSS1, PTEN, PTPRD, PXDN, RASSF6, RBM10, RNF207, RNF43, RP1L1, RREB1, SAGE1, SCN5A, SDK2, SEMA5B, SETD2, SF3B1, SFXN4, SIN3B, SLC16A4, SLC1A6, SLC6A15, SLITRK5, SMAD3, SMAD4, SMARCA4, SON, SORCS1, SOX5, SPTA1, SPTB, ST6GAL2, TBX18, TGFBR1, TGFBR2, TLE4, TMTC3, TNR, TP53, TP53BP2, TPO, TSC2, TYSND1, U2AF1, UNC13C, USH2A, USP10, UTP20, VHL, VWF, WDR75, ZAN, ZIM2, ZNF638
Column: table_s4_bribio_bbae635.xlsx-PaC-NCG7_1

Genes (191): ACTB, ACTC1, AR, ARRB2, ATP2A2, ATXN3, AURKA, AURKB, BAG3, BRCA1, BTRC, CAD, CAND1, CANX, CCT5, CDC73, CDH1, CDK2, CDK9, CDKN2A, CFL1, CFTR, CHD3, CHD4, COPS5, CSNK2A1, CTBP1, CTNNB1, CUL1, CUL2, CUL3, CUL4B, CUL5, CUL7, CYLD, DDX5, DLD, EED, EEF1A1, EFTUD2, EGFR, ELAVL1, ENO1, EPRS1, ERBB2, ESR1, ESR2, EWSR1, EZH2, EZR, FASN, FBXO6, FBXW7, FLNA, FN1, FTSJ3, FUS, GAPDH, GBF1, GRB2, GSK3B, H2AC4, H2AX, HDAC1, HDAC2, HEXIM1, HIF1A, HNRNPA2B1, HNRNPU, HRAS, HSD17B10, HSP90AA1, HSP90AB1, HSPA4, HSPA8, HSPA9, HSPB1, HSPD1, HUWE1, IFI16, ILF2, ISG15, KPNA2, KPNB1, KRAS, KRT17, LAMP1, LARP7, LMNA, MAPK6, MCM2, MCM5, MCM7, MDM2, MECOM, MOV10, MYBBP1A, MYC, MYO6, NOP56, NOS2, NOTCH1, NRAS, NTRK1, NUCLEOLIN, NXF1, OBSL1, OFD1, PARK7, PARP1, PCNA, PDHA1, PHB1, PHB2, PIH1D1, PIK3R1, PIN1, PML, PPP1CA, PRKCZ, PRKDC, PRPF40A, PSMC3, PSMC5, PSMD14, PSMD2, PSMD3, PTEN, RBX1, RC3H1, RC3H2, RECQL4, RELA, RIOK1, RNF4, RNPS1, RPA3, RPL11, RPL13, RPL18, RPL30, RPS11, RPS15, RPS4X, RUNX1, SF3B2, SHMT2, SIN3A, SIRT1, SIRT7, SMAD3, SMARCA4, SMARCB1, SNAI1, SNW1, SOD1, SOX2, SRC, SRPK2, STAU1, SUPT16H, TERF2, TGOLN2, TMPO, TNIP2, TOMM22, TOP1, TP53, TRIP4, TUBA1A, TUBB, TUFM, UBE2I, UBE2M, UBE3A, UPF1, USP14, VCAM1, VHL, VIRMA, WDR77, XPO1, XRCC6, YAP1, YBX1, YWHAB, YWHAE, YWHAG, YWHAQ, YWHAZ, ZNF598
Column: table_s6_bribio_bbae635.xlsx-Common-cancer_seeds-Top-50_network_scoring_seed_gene

Genes (123): ACTB, ACTC1, AKT1, APEX1, APP, AR, ATG16L1, ATXN3, BRCA1, BTRC, CAND1, CCDC8, CDC5L, CDH1, CDK2, CDK9, CFTR, CHD3, CHD4, CLTC, COPS5, CREBBP, CSNK2A1, CTNNB1, CUL1, CUL3, CUL4A, CUL4B, CUL5, CUL7, CYLD, EEF2, EFTUD2, EGFR, EGLN3, ELAVL1, EP300, ESR1, ESR2, EWSR1, EZH2, EZR, FBL, FBXW11, FN1, GOLGA2, GSK3B, H2AX, H2BC3, H3C1, HDAC1, HDAC2, HDAC4, HDAC5, HDAC6, HIF1A, HNRNPA1, HNRNPK, HNRNPL, HNRNPU, HSP90AA1, HSP90AB1, HSPA5, HSPA8, HSPD1, HUWE1, IQGAP1, ITGA4, KRAS, LARP7, LMNA, MCM2, MDM2, MEPCE, MOV10, MYC, MYH9, NIN, NR2C2, NTRK1, NUCLEOLIN, NXF1, OBSL1, PHB1, PIH1D1, POLR2A, PPP1CA, PPP1CC, PRKN, PRPF8, RC3H1, RC3H2, RECQL4, RELA, RIOK1, RNF123, RNF2, RPA1, RPL10, SMURF1, SNAI1, SNW1, SQSTM1, SUZ12, TMPO, TNIP2, TP53, TP53BP1, TRIM14, TRIM25, U2AF2, UBC, UNK, USP14, USP7, VCAM1, VCP, VIRMA, WWOX, XPO1, XRCC6, YAP1, YWHAE
Column: table_s7_bribio_bbae635.xlsx-Common-cancer_interactors-Top-50_network_scoring_interactor_gene

Genes (241): ACTB, ACTC1, AKT1, APEX1, APP, AR, ARRB2, ATG16L1, ATP2A2, ATXN3, AURKA, AURKB, BAG3, BRCA1, BTRC, CAD, CAND1, CANX, CCDC8, CCT5, CDC5L, CDC73, CDH1, CDK2, CDK9, CDKN2A, CFL1, CFTR, CHD3, CHD4, CLTC, COPS5, CREBBP, CSNK2A1, CTBP1, CTNNB1, CUL1, CUL2, CUL3, CUL4A, CUL4B, CUL5, CUL7, CYLD, DDX5, DLD, EED, EEF1A1, EEF2, EFTUD2, EGFR, EGLN3, ELAVL1, ENO1, EP300, EPRS1, ERBB2, ESR1, ESR2, EWSR1, EZH2, EZR, FASN, FBL, FBXO6, FBXW11, FBXW7, FLNA, FN1, FTSJ3, FUS, GAPDH, GBF1, GOLGA2, GRB2, GSK3B, H2AC4, H2AX, H2BC3, H3C1, HDAC1, HDAC2, HDAC4, HDAC5, HDAC6, HEXIM1, HIF1A, HNRNPA1, HNRNPA2B1, HNRNPK, HNRNPL, HNRNPU, HRAS, HSD17B10, HSP90AA1, HSP90AB1, HSPA4, HSPA5, HSPA8, HSPA9, HSPB1, HSPD1, HUWE1, IFI16, ILF2, IQGAP1, ISG15, ITGA4, KPNA2, KPNB1, KRAS, KRT17, LAMP1, LARP7, LMNA, MAPK6, MCM2, MCM5, MCM7, MDM2, MECOM, MEPCE, MOV10, MYBBP1A, MYC, MYH9, MYO6, NIN, NOP56, NOS2, NOTCH1, NR2C2, NRAS, NTRK1, NUCLEOLIN, NXF1, OBSL1, OFD1, PARK7, PARP1, PCNA, PDHA1, PHB1, PHB2, PIH1D1, PIK3R1, PIN1, PML, POLR2A, PPP1CA, PPP1CC, PRKCZ, PRKDC, PRKN, PRPF40A, PRPF8, PSMC3, PSMC5, PSMD14, PSMD2, PSMD3, PTEN, RBX1, RC3H1, RC3H2, RECQL4, RELA, RIOK1, RNF123, RNF2, RNF4, RNPS1, RPA1, RPA3, RPL10, RPL11, RPL13, RPL18, RPL30, RPS11, RPS15, RPS4X, RUNX1, SF3B2, SHMT2, SIN3A, SIRT1, SIRT7, SMAD3, SMARCA4, SMARCB1, SMURF1, SNAI1, SNW1, SOD1, SOX2, SQSTM1, SRC, SRPK2, STAU1, SUPT16H, SUZ12, TERF2, TGOLN2, TMPO, TNIP2, TOMM22, TOP1, TP53, TP53BP1, TRIM14, TRIM25, TRIP4, TUBA1A, TUBB, TUFM, U2AF2, UBC, UBE2I, UBE2M, UBE3A, UNK, UPF1, USP14, USP7, VCAM1, VCP, VHL, VIRMA, WDR77, WWOX, XPO1, XRCC6, YAP1, YBX1, YWHAB, YWHAE, YWHAG, YWHAQ, YWHAZ, ZNF598
Column: table_s8_bribio_bbae635.xlsx-list-Top-50_network_scoring_seed_interactor_gene

Genes (100): ACTC1, ATXN3, AURKA, BAG3, BTRC, CANX, CCT5, CDC73, CDH1, CDK2, CDK9, CDKN2A, CFTR, CHD4, CTNNB1, CUL1, CUL4B, CUL5, CUL7, DDX5, DLD, EED, EEF1A1, EFTUD2, EPRS1, ESR2, EZR, FLNA, FUS, GAPDH, GBF1, GRB2, GSK3B, H2AC4, HDAC1, HNRNPA2B1, HNRNPU, HRAS, HSD17B10, HSP90AA1, HSPA4, HSPA8, HSPA9, HSPB1, HSPD1, HUWE1, ILF2, KPNA2, KPNB1, LARP7, LMNA, MCM7, MDM2, MECOM, MOV10, MYC, NOP56, NOTCH1, NRAS, NTRK1, OBSL1, PARK7, PCNA, PDHA1, PHB1, PIN1, PPP1CA, PRKDC, PSMD2, RBX1, RELA, RNF4, RPA3, RPS4X, RUNX1, SIRT1, SIRT7, SMAD3, SMARCA4, SNAI1, SNW1, SOD1, SOX2, TNIP2, TUBA1A, TUBB, UBE2I, UBE3A, USP14, VCAM1, VHL, VIRMA, WDR77, XPO1, XRCC6, YAP1, YBX1, YWHAE, YWHAQ, ZNF598
Column: table_s9_bribio_bbae635.xlsx-cancer-specific_seeds-Cancer-specific_seed_gene

Genes (46): ACTB, AKT1, ATG16L1, ATXN3, BTRC, CDK9, CLTC, COPS5, CREBBP, CSNK2A1, CUL5, EEF2, EZH2, EZR, FBL, FBXW11, FN1, GOLGA2, H2AX, H2BC3, H3C1, HDAC4, HIF1A, HNRNPK, IQGAP1, MYH9, PHB1, PIH1D1, PPP1CA, PPP1CC, RECQL4, RELA, RIOK1, RPL10, SMURF1, SNAI1, SQSTM1, TMPO, TP53BP1, TRIM14, U2AF2, UNK, USP14, USP7, WWOX, YWHAE
Column: table_s10_bribio_bbae635.xlsx-cancer-specific_interactors-Cancer-specific_interactor_gene

Paper: PMC11631132 (part 2 of 2)
